Gene lists read by software from the paper's tables and supplementary files (Rummagene). Names were converted to human gene symbols, whatever the organism studied; row order is not kept.

Genes (312): ABLIM3, ACADL, ACADM, ACOX3, ACSM1, ACSS1, ALDH2, ALOX15, ANKS1B, ANKS4B, APOBEC3C, ARHGAP44, ARHGEF15, ASB6, ASMT, ATP11A, ATP5F1B, ATP6V0C, ATP8B1, B4GALT7, BEND3, BGLAP, C19orf25, C20orf203, C4orf33, C9orf153, CACNB3, CALHM2, CALY, CAVIN3, CBX4, CCDC17, CCDC198, CCDC68, CCDC7, CCDC9B, CDK7, CDR2L, CENPO, CES1, CHAMP1, CNTN6, COL11A2, COL17A1, COLQ, COMMD8, COPS4, COQ2, CRLF1, CRTC2, CRYM, CTR9, CUBN, CUZD1, CYP19A1, CYP21A2, DBNDD1, DBP, DCTPP1, DDO, DEDD, DGKA, DGKH, DHFR2, DLEC1, DMRTC1, DNM1, EFHC1, EIF2B2, EIF4E, ENOPH1, EPHA4, ETF1, EXOC6, FAM174A, FAM24B, FARP1, FBXO42, G3BP2, GABRR1, GAP43, GARIN2, GCAT, GCM1, GFM2, GFPT1, GLB1, GLI4, GLP1R, GNAT2, GNAZ, GOLGA8A, GPIHBP1, GRAMD1B, GRSF1, GSDMD, GSPT1, GTF2H2, GYG2, GYPE, H2AC14, H2AC6, H2BC12, H2BC18, H2BC5, H4C5, HNRNPU, HOOK3, HOXA4, HSD17B4, HSPA14, ICAM3, IFITM1, IGSF10, IKBKB, IL13RA1, IL23R, IL26, IMP3, INHA, IPO11, IRGM, JCAD, JPH3, KCNIP2, KCNJ11, KCNK2, KL, KNG1, KRT14, KRT79, LATS2, LDHA, LEP, LHFPL6, LOXHD1, LRCH4, LRFN2, LRRC19, LRRC63, LRRC71, LRRC8B, LUC7L3, LVRN, MAPKAPK2, MED31, METAP1, MEX3A, MIOX, MLXIPL, MMP14, MOCOS, MRPL1, MRPS18C, MRPS27, MSH3, MSS51, MYCBP, MYH3, MYLK4, NAPB, NARS1, NDUFA9, NHEJ1, NIPAL2, NLN, NMU, NOA1, NOX1, NQO1, NRBP2, NRM, NSD3, NT5DC4, NTRK3, NUDT12, NUP37, NUP54, NUTM2E, OCIAD2, OXSM, PAH, PALMD, PARM1, PAX6, PCDH9, PCP2, PDE3B, PDS5A, PDS5B, PEDS1, PFN2, PHF7, PITX2, PLA2G12A, PLA2G3, PLA2G6, PLEKHN1, POLR2B, POLR2J3, PPAT, PPP2R2D, PREX2, PRG4, PRICKLE4, PRMT3, PROSER1, PRRT2, PRSS35, PSORS1C2, PTDSS1, PTP4A1, PTPRM, QPRT, RAB40B, RAD50, RAMP1, RAP1GDS1, RAP2A, RAPGEF6, RBM47, RCOR3, REEP5, RENBP, RGMB, RHOJ, RSRP1, S100A13, S1PR3, SAAL1, SAP25, SCAMP1, SCAP, SCART1, SERF1B, SERPINA1, SERPINA6, SERPINB5, SETDB1, SF3B4, SGCG, SH3TC2, SLC12A2, SLC19A1, SLC22A17, SLC22A5, SLC27A2, SLC30A9, SLC35A4, SLC35D1, SLC41A3, SLC6A16, SLC6A17, SLC9A2, SLC9D1, SLITRK5, SMARCD1, SNX33, SOWAHB, SPARCL1, SPMIP10, SPMIP3, SRGAP2, SRP72, SRSF12, STKLD1, STMN4, SYF2, SYNDIG1L, SYNGAP1, SYT2, TAF9, TFAP2A, TIGAR, TIMD4, TMED5, TMEM135, TMEM240, TMEM256, TMEM33, TMEM59L, TMPRSS5, TNK2, TNNT3, TPP2, TPRG1, TREML1, TRIM21, TRIM67, TRPM2, TSC1, TTLL12, TXNL1, UBE2N, UNG, UPK1A, UPK3BL1, USP51, UTP3, VEGFC, VMAC, VSNL1, ZBED3, ZNF154, ZNF229, ZNF257, ZNF284, ZNF438, ZNF439, ZNF492, ZSCAN1, ZYG11A
Column: 12935_2021_2031_MOESM2_ESM.xls-READ-RFS-table_survival-Gene_Symbol
Caption: expressed genes in CRC samples were collected on the Gene Expression Profiling Interactive Analysis **2**  Additional file 2. The abnormally expressed RBPs and RBPs related to CRC survival

Genes (94): AARSD1, ABCE1, ADAD2, BICC1, BRCA1, CAPRIN2, CCAR2, CHERP, CLK4, CLP1, CNOT7, CPEB1, CSDC2, CWC15, CWC25, DCP1A, DDX27, DDX59, DKC1, DND1, EEF2, EIF2B2, EIF2B5, EIF2S2, EIF4E, ENDOU, ERI2, ETF1, FASTKD2, FASTKD3, G3BP2, GAR1, GFM2, GNL3, GRSF1, GSPT1, IMP3, IPO11, KHSRP, LUC7L3, METTL25B, METTL2A, MEX3A, MEX3B, MRPL1, MRPL19, MRPL34, MRPL37, MRPL45, MRPL49, MRPS18C, MRPS27, NARS1, NIFK, NOA1, NSUN7, PARP4, PARS2, PDE12, POLR2B, POLR2J3, PPARGC1A, PPP1R10, PRORP, PRP4K, QKI, R3HCC1L, RBM11, RBM47, RBMS1, RBPMS2, RPL3L, RPP14, RPS13, SF3B4, SRP72, SRSF12, SSU72, SYF2, TAF9, TEFM, TIA1, TRIM21, TRMT13, TTF2, UBA52, UTP18, UTP3, WDR3, XPO7, XRCC6, YRDC, ZC3H12D, ZFC3H1
Column: 12935_2021_2031_MOESM2_ESM.xls-RBP_related_to_CRC_survival-gene_symbol
Caption: expressed genes in CRC samples were collected on the Gene Expression Profiling Interactive Analysis **2**  Additional file 2. The abnormally expressed RBPs and RBPs related to CRC survival

Genes (21): ADARB2, AFF3, CAPRIN2, CIRBP, CLK1, CPEB1, EEF1A2, EIF6, ENOX1, FBXO17, HELZ2, MARS2, MYEF2, NOVA1, PRKDC, QKI, RPP25, RRBP1, SNRPN, ZCCHC24, ZFP36L1
Column: 12935_2021_2031_MOESM5_ESM.xls-Abnormal_RBP_methylated-Gene
Caption: downloaded from COSMIC website (https://cancer.sanger.ac.uk/cosmic) (Additional file 4), and the gene mutation frequencies of 1**5**  Additional file 5. The TCGA 450k array downloaded from UCSC and RBPs with prognostic methylation sites

Genes (864): ABCB5, ABCG2, ABRAXAS1, ABTB1, ABTB3, ACAD9, ACAP2, ACER3, ACKR1, ACSL5, ACSM5, ADAM11, ADAM33, ADAMTS9, ADCK1, ADGRG3, ADH5, ADHFE1, ADIG, ADORA2A, AFG2A, AGO4, AGPAT1, AGPAT3, AGT, AGXT2, AK5, AKAP5, AKAP6, ALDH1A2, ALDH7A1, ALKBH4, AMBP, ANAPC5, ANG, ANGPT1, ANGPT4, ANKRD33, ANKRD60, ANXA6, AP3B1, APBA1, APC, API5, APOA4, APOC2, AQP3, AQP8, AQP9, AREL1, ARHGAP22, ARID4B, ARL16, ARL6IP1, ARPP21, ARRB2, ARRDC1, ARRDC4, ASAP2, ASB13, ASB4, ASGR1, ASRGL1, ASXL1, ATAD3C, ATG4D, ATP10D, ATP1A1, ATP5F1B, ATP5F1D, ATP6V1B1, ATRIP, AVPR1B, AXL, B4GALNT4, B4GALT6, B4GALT7, BACH1, BAG2, BBS4, BCAS4, BCL11A, BCR, BIK, BPIFB3, BPTF, BRSK1, BTBD7, BTG3, BTNL8, BTNL9, BUD31, C1QTNF9, C1orf105, C1orf226, C1orf52, C20orf203, C20orf204, C2CD2L, C3orf62, C4orf46, C5AR1, C5AR2, C8A, C9, CA6, CABP4, CACNA1G, CALD1, CAMK1, CAMK1D, CAMKK1, CARD10, CARF, CASP3, CASQ2, CATIP, CBR1, CCDC107, CCDC110, CCDC14, CCDC183, CCDC28B, CCDC69, CCDC71, CCIN, CCL20, CCL25, CCN5, CCND2, CCNDBP1, CCPG1, CCR6, CCRL2, CCT8L2, CCZ1B, CD226, CD5, CD79B, CD96, CDC123, CDC14A, CDC42BPB, CDC42EP4, CDC42EP5, CDCA7L, CDH2, CDH24, CDHR1, CDK18, CDK3, CDKN1C, CDX1, CEACAM8, CEMIP, CENPS-CORT, CEP41, CHCHD5, CHN2, CHRNA7, CHSY1, CIB3, CIMAP1A, CIMAP1D, CISH, CIZ1, CLC, CLCNKB, CLDN6, CLDN9, CLEC3B, CLMN, CLSTN1, CMAS, CMTM4, CNIH3, CNNM3, CNTF, CNTN2, COIL, COL13A1, COL1A2, COL7A1, COL9A1, COPS9, CORO1A, COX15, COX5A, CPVL, CRABP2, CRACR2A, CRCP, CREBBP, CRIP1, CROT, CRYBA2, CRYGN, CSF1, CSF2, CSF3, CTDSP2, CTHRC1, CTPS1, CTRB1, CTRC, CTSH, CTSZ, CTTNBP2, CUBN, CUEDC1, CUL1, CUTC, CX3CR1, CXCL12, CXCL16, CYB561A3, CYB561D1, CYBA, DAB1, DAB2, DACT3, DCHS1, DCT, DCTN3, DDX19B, DDX28, DDX60, DECR1, DEDD, DEF8, DEFA5, DEGS2, DEPDC1, DHDDS, DHFR2, DHX30, DHX38, DHX9, DISC1, DLL1, DMC1, DNAH17, DNAJB1, DNAJB12, DNAJC18, DNALI1, DNASE2B, DNTTIP2, DOLK, DPAGT1, DPF1, DPF2, DPM2, DRC7, DRC9, DRD2, DSG2, DUS2, DUSP14, ECE1, EIF2D, EIF3G, EIF4E, ELP5, EMC4, ENG, ENPEP, EPHX3, EPN2, EPS8L1, ERCC3, EREG, ETFDH, EVA1C, EVX1, EWSR1, EXOC3L1, EXOSC6, F2, FAAH, FABP5, FADS2, FAHD1, FAIM, FAM107B, FAM120B, FAM204A, FAM241B, FAM3C, FARP1, FBLN5, FBP1, FBXO16, FCF1, FCHSD2, FEN1, FFAR1, FGF21, FICD, FKBP8, FLNC, FN3K, FOXJ2, FTH1, FURIN, FUT1, FXYD5, FXYD6, FXYD6-FXYD2, GABRD, GABRG1, GALK1, GALNTL5, GAREM1, GCNT1, GDA, GDF11, GDF5, GGN, GGPS1, GGT6, GIPC2, GIPR, GJB6, GLMP, GLUL, GLYR1, GNA12, GOSR1, GPALPP1, GPR148, GPR152, GPR42, GPX3, GPX7, GRAMD2B, GRB10, GRTP1, GSTO1, GSX1, GTF2IRD1, GUCA2B, H4C2, HAGH, HAPLN1, HAPLN2, HBQ1, HDAC10, HDAC3, HEATR4, HERC1, HERPUD1, HGFAC, HGS, HHAT, HHATL, HIGD2B, HK3, HMGCS2, HNRNPUL1, HOXA11, HOXB13, HSD17B12, HSPA2, HSPA8, HSPBP1, HYDIN, ICAM3, IDO2, IFI44, IFITM3, IFNL3, IFNLR1, IFT22, IFT46, IGF2BP1, IGFALS, IGFBP6, IL26, IL38, IL4I1, IL5RA, ILDR2, ILRUN, IMPDH1, INIP, IRF5, IRGC, ISLR2, ITGA10, ITGA3, ITPR2, IVD, JUP, KAT6B, KBTBD7, KBTBD8, KCNE3, KCNJ13, KCNJ5, KCNK7, KCNK9, KCNQ1, KEL, KIF6, KIRREL2, KLB, KLF1, KLHDC8B, KLK13, KLK5, KLK6, KRT10, KRT17, KRT222, KRT26, KRT39, KRT6C, KRTAP19-1, KRTCAP2, L3MBTL1, LAMC2, LBR, LCE2B, LCN1, LDLR, LEAP2, LHB, LIN9, LMNA, LMTK1, LMX1B, LRFN3, LRIG1, LRRC8C, LRRC8D, LRRFIP1, LRWD1, LSM10, LTBP3, LYL1, MAEL, MAFF, MAFK, MAK16, MALSU1, MAML1, MAPK11, MAPKAPK3, MASP2, MAST1, MAT2B, MC4R, MCCC1, MCF2L2, MCM3, MEFV, MEPE, METTL4, METTL9, MFSD1, MGAT3, MGAT4A, MGRN1, MIEN1, MIGA1, MINDY3, MIXL1, MKRN2, MLLT3, MLX, MLXIPL, MMP2, MMRN2, MMS19, MOCS1, MOCS2, MOV10L1, MPO, MRPL11, MRPL33, MS4A2, MSI1, MSRA, MSRB1, MT1G, MT2A, MT3, MTG2, MUC7, MYH6, MYL7, MYLK2, MYRIP, MZB1, NAA60, NAPA, NAT2, NBEA, NCOA2, NDC80, NDFIP1, NECTIN4, NEK6, NEUROD2, NF1, NFIC, NGLY1, NHERF1, NHP2, NIM1K, NISCH, NOL10, NOTCH3, NPB, NPM2, NPSR1, NR1H2, NRTN, NSUN3, NSUN5, NUFIP1, NUP188, NUP62, OAF, OASL, ODR4, OLFM4, OLFML2B, OMA1, OXGR1, OXSM, P2RX3, P2RX5, P2RX6, P2RY2, PAGR1, PAIP1, PALS1, PANK2, PARP15, PAX3, PBK, PCBP4, PCCA, PCNX1, PDCD6IP, PDE3B, PDLIM2, PDYN, PDZRN3, PECR, PEX5, PFKP, PGAM2, PHACTR2, PHGDH, PHKG1, PIDD1, PIERCE2, PIGC, PIK3C2A, PIP4P2, PKHD1, PKIG, PLAC8, PLAGL1, PLAT, PLCD1, PLIN2, PM20D1, PMF1, PMF1-BGLAP, PNPLA5, POLR2I, POLR3D, PPBP, PPIB, PPIG, PPP1R14A, PPP1R36, PPP1R3B, PPP1R9A, PPP2R1A, PRB1, PRDX3, PREPL, PRIMPOL, PRKAG3, PRKCD, PRKD1, PRMT8, PROX1, PRR14L, PRR18, PRR7, PRRT2, PRSS22, PSG3, PSMA1, PSMD14, PSORS1C2, PTGER1, PTGER2, PTGR1, PTGS1, PTPRF, PVALEF, PXMP4, QTMAN, RAB3IL1, RAC2, RAD23B, RALGDS, RALGPS2, RANBP3L, RAP1GAP, RASIP1, RASL10A, RASSF5, RBM15, RBM4B, RBP4, RCSD1, RDH13, RDH8, RFESD, RFX5, RFX6, RGS11, RHBDD3, RHD, RHOBTB1, RHOU, RIPK3, RLN2, RNASE4, RND2, RNF113B, RNF135, RNF5, RNF6, RORC, RPL31, RPL35A, RPN1, RPS12, RRP12, RRS1, RTN4IP1, RTN4RL2, RTP1, RUFY3, S1PR5, SAMD11, SC5D, SCARA3, SCARA5, SCGB1D1, SCN1B, SCOC, SCYL1, SDC4, SEC14L1, SEC14L4, SEMA3B, SEMA4A, SEPHS1, SERPINA6, SERPINB5, SERPINB7, SERPINB8, SERPINE1, SERPING1, SETD2, SFMBT1, SFRP1, SFRP4, SFSWAP, SFTPD, SFXN1, SFXN2, SGK1, SGSH, SH2D3A, SH3BP4, SHC4, SHF, SIDT1, SIGLEC12, SIGLEC9, SIRAL1, SIRPB1, SIRPG, SIRT5, SKIC3, SLC11A1, SLC11A2, SLC13A1, SLC16A11, SLC16A3, SLC18A2, SLC22A4, SLC26A11, SLC27A5, SLC2A11, SLC34A1, SLC37A1, SLC38A3, SLC39A12, SLC45A2, SLC6A9, SLC7A9, SLC9A2, SLITRK3, SLURP1, SLX9, SMAD1, SMPDL3B, SNCAIP, SNCG, SNTB2, SNX21, SOCS1, SOCS3, SORBS2, SPAG4, SPATA46, SPC25, SPIB, SPMIP8, SPON2, SPRED3, SPSB3, SRP9, SSB, SSBP4, SSH1, SSRP1, STAR, STARD3, STAT4, STEAP3, STEAP4, STK39, STRADA, STUB1, STYX, SULT1A2, SULT1B1, SUPT16H, SUPT20H, SWSAP1, SYNGR2, SYNJ2, SYT4, SYT7, TACC1, TAF10, TAL1, TAS2R9, TBCB, TBK1, TBR1, TCAP, TCF20, TDRD5, TEDC2, TEKT3, TET1, TGFBI, TGFBR3, TGM6, THPO, TIMM13, TIRAP, TLCD3A, TLCD5, TMC6, TMCC1, TMEM138, TMEM145, TMEM150A, TMEM169, TMEM176A, TMEM176B, TMEM182, TMEM258, TMEM40, TMEM98, TMPRSS11B, TMPRSS2, TMPRSS9, TNFRSF11A, TNFRSF11B, TNFRSF12A, TNFRSF4, TNFSF13, TNNC1, TNNC2, TOP3B, TOPORS, TPH1, TPM1, TPM4, TPP1, TPR, TPRG1, TRAF1, TRAF3, TREML1, TREX1, TRIM15, TRIM36, TRIM38, TRIM42, TRIM46, TRPM5, TSACC, TSPAN2, TTC13, TTC38, TTLL10, TUBA1C, TUBA8, TUBB1, TZMP1, UAP1L1, UBA7, UBALD1, UBE4B, UBN1, UNC13B, UNC45B, UNC79, UPK1A, UQCC2, USP10, USP39, VAT1, VAV1, VPS33A, VPS4B, VPS50, VTN, WDR33, WFDC2, WNT10A, XPNPEP1, YIF1B, YWHAH, ZBTB18, ZC3HAV1L, ZDHHC4, ZDHHC5, ZDHHC8, ZMYND15, ZMYND19, ZNF230, ZNF541, ZNF597, ZNF785, ZPR1, ZSCAN10
Column: 12935_2021_2031_MOESM5_ESM.xls-COAD-site_genes-TNFSF12

Genes (32): ADAM2, ADPRM, ATRIP, C22orf31, CCDC80, CRB3, CYP27A1, EDAR, EIF5A, EPC1, EPHX1, GAS2L1, GCOM1, HAPLN3, KRTAP13-2, MYZAP, NLGN2, PAFAH1B3, PLAGL1, POLR1G, PPP1R13L, PRR19, REG4, RHBDL1, RPL37, RTKN, SCO1, SLC17A5, SLC2A4RG, SNX15, TREX1, WFDC2
Column: 12935_2021_2031_MOESM5_ESM.xls-READ-site_genes-UBE3C

Genes (893): ABCB5, ABCG2, ABRAXAS1, ABTB1, ABTB3, ACAD9, ACAP2, ACER3, ACKR1, ACSL5, ACSM5, ADAM11, ADAM2, ADAM33, ADAMTS9, ADCK1, ADGRG3, ADH5, ADHFE1, ADIG, ADORA2A, ADPRM, AFG2A, AGO4, AGPAT1, AGPAT3, AGT, AGXT2, AK5, AKAP5, AKAP6, ALDH1A2, ALDH7A1, ALKBH4, AMBP, ANAPC5, ANG, ANGPT1, ANGPT4, ANKRD33, ANKRD60, ANXA6, AP3B1, APBA1, APC, API5, APOA4, APOC2, AQP3, AQP8, AQP9, AREL1, ARHGAP22, ARID4B, ARL16, ARL6IP1, ARPP21, ARRB2, ARRDC1, ARRDC4, ASAP2, ASB13, ASB4, ASGR1, ASRGL1, ASXL1, ATAD3C, ATG4D, ATP10D, ATP1A1, ATP5F1B, ATP5F1D, ATP6V1B1, ATRIP, AVPR1B, AXL, B4GALNT4, B4GALT6, B4GALT7, BACH1, BAG2, BBS4, BCAS4, BCL11A, BCR, BIK, BPIFB3, BPTF, BRSK1, BTBD7, BTG3, BTNL8, BTNL9, BUD31, C1QTNF9, C1orf105, C1orf226, C1orf52, C20orf203, C20orf204, C22orf31, C2CD2L, C3orf62, C4orf46, C5AR1, C5AR2, C8A, C9, CA6, CABP4, CACNA1G, CALD1, CAMK1, CAMK1D, CAMKK1, CARD10, CARF, CASP3, CASQ2, CATIP, CBR1, CCDC107, CCDC110, CCDC14, CCDC183, CCDC28B, CCDC69, CCDC71, CCDC80, CCIN, CCL20, CCL25, CCN5, CCND2, CCNDBP1, CCPG1, CCR6, CCRL2, CCT8L2, CCZ1B, CD226, CD5, CD79B, CD96, CDC123, CDC14A, CDC42BPB, CDC42EP4, CDC42EP5, CDCA7L, CDH2, CDH24, CDHR1, CDK18, CDK3, CDKN1C, CDX1, CEACAM8, CEMIP, CENPS-CORT, CEP41, CHCHD5, CHN2, CHRNA7, CHSY1, CIB3, CIMAP1A, CIMAP1D, CISH, CIZ1, CLC, CLCNKB, CLDN6, CLDN9, CLEC3B, CLMN, CLSTN1, CMAS, CMTM4, CNIH3, CNNM3, CNTF, CNTN2, COIL, COL13A1, COL1A2, COL7A1, COL9A1, COPS9, CORO1A, COX15, COX5A, CPVL, CRABP2, CRACR2A, CRB3, CRCP, CREBBP, CRIP1, CROT, CRYBA2, CRYGN, CSF1, CSF2, CSF3, CTDSP2, CTHRC1, CTPS1, CTRB1, CTRC, CTSH, CTSZ, CTTNBP2, CUBN, CUEDC1, CUL1, CUTC, CX3CR1, CXCL12, CXCL16, CYB561A3, CYB561D1, CYBA, CYP27A1, DAB1, DAB2, DACT3, DCHS1, DCT, DCTN3, DDX19B, DDX28, DDX60, DECR1, DEDD, DEF8, DEFA5, DEGS2, DEPDC1, DHDDS, DHFR2, DHX30, DHX38, DHX9, DISC1, DLL1, DMC1, DNAH17, DNAJB1, DNAJB12, DNAJC18, DNALI1, DNASE2B, DNTTIP2, DOLK, DPAGT1, DPF1, DPF2, DPM2, DRC7, DRC9, DRD2, DSG2, DUS2, DUSP14, ECE1, EDAR, EIF2D, EIF3G, EIF4E, EIF5A, ELP5, EMC4, ENG, ENPEP, EPC1, EPHX1, EPHX3, EPN2, EPS8L1, ERCC3, EREG, ETFDH, EVA1C, EVX1, EWSR1, EXOC3L1, EXOSC6, F2, FAAH, FABP5, FADS2, FAHD1, FAIM, FAM107B, FAM120B, FAM204A, FAM241B, FAM3C, FARP1, FBLN5, FBP1, FBXO16, FCF1, FCHSD2, FEN1, FFAR1, FGF21, FICD, FKBP8, FLNC, FN3K, FOXJ2, FTH1, FURIN, FUT1, FXYD5, FXYD6, FXYD6-FXYD2, GABRD, GABRG1, GALK1, GALNTL5, GAREM1, GAS2L1, GCNT1, GCOM1, GDA, GDF11, GDF5, GGN, GGPS1, GGT6, GIPC2, GIPR, GJB6, GLMP, GLUL, GLYR1, GNA12, GOSR1, GPALPP1, GPR148, GPR152, GPR42, GPX3, GPX7, GRAMD2B, GRB10, GRTP1, GSTO1, GSX1, GTF2IRD1, GUCA2B, H4C2, HAGH, HAPLN1, HAPLN2, HAPLN3, HBQ1, HDAC10, HDAC3, HEATR4, HERC1, HERPUD1, HGFAC, HGS, HHAT, HHATL, HIGD2B, HK3, HMGCS2, HNRNPUL1, HOXA11, HOXB13, HSD17B12, HSPA2, HSPA8, HSPBP1, HYDIN, ICAM3, IDO2, IFI44, IFITM3, IFNL3, IFNLR1, IFT22, IFT46, IGF2BP1, IGFALS, IGFBP6, IL26, IL38, IL4I1, IL5RA, ILDR2, ILRUN, IMPDH1, INIP, IRF5, IRGC, ISLR2, ITGA10, ITGA3, ITPR2, IVD, JUP, KAT6B, KBTBD7, KBTBD8, KCNE3, KCNJ13, KCNJ5, KCNK7, KCNK9, KCNQ1, KEL, KIF6, KIRREL2, KLB, KLF1, KLHDC8B, KLK13, KLK5, KLK6, KRT10, KRT17, KRT222, KRT26, KRT39, KRT6C, KRTAP13-2, KRTAP19-1, KRTCAP2, L3MBTL1, LAMC2, LBR, LCE2B, LCN1, LDLR, LEAP2, LHB, LIN9, LMNA, LMTK1, LMX1B, LRFN3, LRIG1, LRRC8C, LRRC8D, LRRFIP1, LRWD1, LSM10, LTBP3, LYL1, MAEL, MAFF, MAFK, MAK16, MALSU1, MAML1, MAPK11, MAPKAPK3, MASP2, MAST1, MAT2B, MC4R, MCCC1, MCF2L2, MCM3, MEFV, MEPE, METTL4, METTL9, MFSD1, MGAT3, MGAT4A, MGRN1, MIEN1, MIGA1, MINDY3, MIXL1, MKRN2, MLLT3, MLX, MLXIPL, MMP2, MMRN2, MMS19, MOCS1, MOCS2, MOV10L1, MPO, MRPL11, MRPL33, MS4A2, MSI1, MSRA, MSRB1, MT1G, MT2A, MT3, MTG2, MUC7, MYH6, MYL7, MYLK2, MYRIP, MYZAP, MZB1, NAA60, NAPA, NAT2, NBEA, NCOA2, NDC80, NDFIP1, NECTIN4, NEK6, NEUROD2, NF1, NFIC, NGLY1, NHERF1, NHP2, NIM1K, NISCH, NLGN2, NOL10, NOTCH3, NPB, NPM2, NPSR1, NR1H2, NRTN, NSUN3, NSUN5, NUFIP1, NUP188, NUP62, OAF, OASL, ODR4, OLFM4, OLFML2B, OMA1, OXGR1, OXSM, P2RX3, P2RX5, P2RX6, P2RY2, PAFAH1B3, PAGR1, PAIP1, PALS1, PANK2, PARP15, PAX3, PBK, PCBP4, PCCA, PCNX1, PDCD6IP, PDE3B, PDLIM2, PDYN, PDZRN3, PECR, PEX5, PFKP, PGAM2, PHACTR2, PHGDH, PHKG1, PIDD1, PIERCE2, PIGC, PIK3C2A, PIP4P2, PKHD1, PKIG, PLAC8, PLAGL1, PLAT, PLCD1, PLIN2, PM20D1, PMF1, PMF1-BGLAP, PNPLA5, POLR1G, POLR2I, POLR3D, PPBP, PPIB, PPIG, PPP1R13L, PPP1R14A, PPP1R36, PPP1R3B, PPP1R9A, PPP2R1A, PRB1, PRDX3, PREPL, PRIMPOL, PRKAG3, PRKCD, PRKD1, PRMT8, PROX1, PRR14L, PRR18, PRR19, PRR7, PRRT2, PRSS22, PSG3, PSMA1, PSMD14, PSORS1C2, PTGER1, PTGER2, PTGR1, PTGS1, PTPRF, PVALEF, PXMP4, QTMAN, RAB3IL1, RAC2, RAD23B, RALGDS, RALGPS2, RANBP3L, RAP1GAP, RASIP1, RASL10A, RASSF5, RBM15, RBM4B, RBP4, RCSD1, RDH13, RDH8, REG4, RFESD, RFX5, RFX6, RGS11, RHBDD3, RHBDL1, RHD, RHOBTB1, RHOU, RIPK3, RLN2, RNASE4, RND2, RNF113B, RNF135, RNF5, RNF6, RORC, RPL31, RPL35A, RPL37, RPN1, RPS12, RRP12, RRS1, RTKN, RTN4IP1, RTN4RL2, RTP1, RUFY3, S1PR5, SAMD11, SC5D, SCARA3, SCARA5, SCGB1D1, SCN1B, SCO1, SCOC, SCYL1, SDC4, SEC14L1, SEC14L4, SEMA3B, SEMA4A, SEPHS1, SERPINA6, SERPINB5, SERPINB7, SERPINB8, SERPINE1, SERPING1, SETD2, SFMBT1, SFRP1, SFRP4, SFSWAP, SFTPD, SFXN1, SFXN2, SGK1, SGSH, SH2D3A, SH3BP4, SHC4, SHF, SIDT1, SIGLEC12, SIGLEC9, SIRAL1, SIRPB1, SIRPG, SIRT5, SKIC3, SLC11A1, SLC11A2, SLC13A1, SLC16A11, SLC16A3, SLC17A5, SLC18A2, SLC22A4, SLC26A11, SLC27A5, SLC2A11, SLC2A4RG, SLC34A1, SLC37A1, SLC38A3, SLC39A12, SLC45A2, SLC6A9, SLC7A9, SLC9A2, SLITRK3, SLURP1, SLX9, SMAD1, SMPDL3B, SNCAIP, SNCG, SNTB2, SNX15, SNX21, SOCS1, SOCS3, SORBS2, SPAG4, SPATA46, SPC25, SPIB, SPMIP8, SPON2, SPRED3, SPSB3, SRP9, SSB, SSBP4, SSH1, SSRP1, STAR, STARD3, STAT4, STEAP3, STEAP4, STK39, STRADA, STUB1, STYX, SULT1A2, SULT1B1, SUPT16H, SUPT20H, SWSAP1, SYNGR2, SYNJ2, SYT4, SYT7, TACC1, TAF10, TAL1, TAS2R9, TBCB, TBK1, TBR1, TCAP, TCF20, TDRD5, TEDC2, TEKT3, TET1, TGFBI, TGFBR3, TGM6, THPO, TIMM13, TIRAP, TLCD3A, TLCD5, TMC6, TMCC1, TMEM138, TMEM145, TMEM150A, TMEM169, TMEM176A, TMEM176B, TMEM182, TMEM258, TMEM40, TMEM98, TMPRSS11B, TMPRSS2, TMPRSS9, TNFRSF11A, TNFRSF11B, TNFRSF12A, TNFRSF4, TNFSF13, TNNC1, TNNC2, TOP3B, TOPORS, TPH1, TPM1, TPM4, TPP1, TPR, TPRG1, TRAF1, TRAF3, TREML1, TREX1, TRIM15, TRIM36, TRIM38, TRIM42, TRIM46, TRPM5, TSACC, TSPAN2, TTC13, TTC38, TTLL10, TUBA1C, TUBA8, TUBB1, TZMP1, UAP1L1, UBA7, UBALD1, UBE3C, UBE4B, UBN1, UNC13B, UNC45B, UNC79, UPK1A, UQCC2, USP10, USP39, VAT1, VAV1, VPS33A, VPS4B, VPS50, VTN, WDR33, WFDC2, WNT10A, XPNPEP1, YIF1B, YWHAH, ZBTB18, ZC3HAV1L, ZDHHC4, ZDHHC5, ZDHHC8, ZMYND15, ZMYND19, ZNF230, ZNF541, ZNF597, ZNF785, ZPR1, ZSCAN10
Column: 12935_2021_2031_MOESM5_ESM.xls-Total-site_genes-TNFSF12

Genes (63): AGO4, ANG, API5, DDX19B, DDX28, DDX60, DHX30, DHX38, DHX9, DNTTIP2, DUS2, EIF2D, EIF3G, EIF4E, EIF5A, EWSR1, EXOSC6, FAM120B, FCF1, HNRNPUL1, IGF2BP1, LRRFIP1, LSM10, MAEL, MAK16, MKRN2, MOV10L1, MRPL11, MRPL33, MSI1, NHP2, NOL10, NPM2, NSUN3, NSUN5, NUFIP1, OASL, PAIP1, PCBP4, POLR1G, POLR2I, PSMA1, RBM15, RBM4B, RNASE4, RNF113B, RPL31, RPL35A, RPL37, RPS12, RRP12, RRS1, SFSWAP, SIDT1, SMAD1, SRP9, SSB, TDRD5, TOP3B, TPR, USP10, USP39, ZC3HAV1L
Column: 12935_2021_2031_MOESM5_ESM.xls-RBP_prognostic_methylation_site-RBP_with_prognostic_methylation_site

Paper: PMC8244213 (part 3 of 3)
